Paper: PMC12404755
Source: Rummagene, which extracts columns of genes from supplementary tables. Genes are given as human symbols even where the study used another organism, and not in the table's order.

Column: jci-135-191070-s117.xlsx-Figure_4B-Values_represent_fold_difference_where_LLC-ova_CD8_depletion_is_set_to_1
Genes (9): TNF, LIF, IL15, IL9, IL10, CSF1, IL5, IL6, VEGFA

Column: jci-135-191070-s117.xlsx-Sup_Fig_4C-Values_represent_fold_difference_where_LLC-ova_CD8_depletion_is_set_to_1
Genes (7): IL10, IL15, IL6, IL9, IL1A, VEGFA, LIF
